Paper: PMC7523135
Source: Rummagene, which extracts columns of genes from supplementary tables. Genes are given as human symbols even where the study used another organism, and not in the table's order.

Column: SupplementaryTable2FoldChangeGeneexpressionalltimepoints.xlsx-Table_S5-Supplementary_Table_2_Differential_human_gene_expression_in_the_human_lungs_of_SARS-CoV-2_infected_LoMs
Caption: To determine the effect of SARS-CoV-**2**
Genes (1077): TMEM219, IL15RA, KIF21B, DUSP8, RUNX3, HK2, LBP, RBM11, BATF2, ELOVL7, IFITM3, BHLHE22, CD163L1, TRIM56, SMTNL1, CXCL10, DAB2IP, PLEKHN1, MTFP1, STAC, TBC1D24, CDH15, TGFBI, PLA2G3, SLC15A3, ABCA3, EBI3, PCDHGA9, CCN4, MRC1, STC2, MST1R, IL18BP, HTATIP2, GSTO1, BRIP1, SBNO2, IFI44L, LY6E, PCDHB7, ETV5, GFRA2, COL26A1, MYO1G, SLC46A2, IFNB1, JUNB, APOL6, WARS1, CCL5, PPIB, GRINA, IKBKE, MCUB, CXCL8, STRA6, DUOX1, SLC6A9, NECTIN2, KLF6, PPAN, SHFL, MRI1, TMPRSS3, NKAIN4, IFIH1, ASPHD1, DOK7, RIGI, FOS, POU5F1, MRPL14, FHL3, XAF1, SCN1A, JADE2, ATP5MF-PTCD1, ATF5, HMX1, KCNH2, NMI, CEBPB, DHX37, IL24, H1-4, NR4A3, CERK, CXCL17, GRIK4, PCDHGB7, SLFN12L, LRRN1, TBX15, IFNL3, P2RY6, MRPL17, PGCKA1, ACY3, LRG1, ABCD1, CLEC5A, PATL2, HSD11B1, SLC25A22, MMP10, COL13A1, EXOC3L4, TICAM1, PI4K2B, PLPPR5, CD177, PCARE, BHLHE40, PLEKHA4, CXCL6, DYNC1I1, CSF2RA, BARX1, SAA2-SAA4, SLC52A2, PRSS35, PKP1, PNPT1, KLHL13, ATP8A2, LCN2, MVP, SHISA5, IL6, CLDN23, CARD16, PLEKHF1, HERC3, GCH1, TUBB3, ENTREP2, FGG, LAP3, RCOR2, RASL11B, MRAP2, RMI2, TNFRSF1A, KLK10, PML, GBP2, SLC6A4, LAD1, PLAAT2, BTN3A3, PSMA6, PGF, JAK2, ENTPD3, SFRP1, PRR15, CYP39A1, SERTAD1, ZNF593, AP5B1, ISG15, PSMB8, C3, IFI6, PFKP, FAM174C, TRIL, MMP13, GRWD1, TINCR, BST2, S100A11, CNTN2, ELF3, PLAUR, TNFRSF9, CARD11, RHBDF2, KRT6A, ZC3H12A, CHODL, SMIM10L2A, FGA, TRIM47, RGS7BP, TLR3, HELZ2, PCDHB3, PCBP3, DHX58, SCN1B, ADAM28, CNP, RASGRP1, APOL1, CYP2J2, GLIPR2, GTPBP1, TIMM10, SEMA6B, PSME1, RTP4, HMGA1, MTERF2, KIAA1755, ZC3HAV1, CCL4, PLA1A, EVI2B, CCL7, SLC5A2, RNF31, CACNG8, PLSCR1, FATE1, TOP1, LRRN3, PHLDA2, DCLRE1C, BIRC3, CAPN6, IFI30, GCNT3, APOBEC3A, GRIP2, B3GALT2, TMEM178A, CEBPD, LAG3, HOXA6, SLC22A31, PLXDC2, CLMP, SFN, CCL20, BATF3, VAMP5, PARP12, MEGF11, ATRIP, TRIM25, GFAP, KLK7, ASPG, MUC21, CYP27B1, ORM1, FHDC1, NXF3, MMP9, MMP3, STING1, RIPOR3, SLFN5, KCNK15, BATF, FOXA3, DDX60, GPRASP2, KRT6B, PLCB2, PPP1R15A, GDF10, C2CD4B, CHIT1, MYBPC2, TNFSF14, MICALL2, MFSD2A, SLC1A2, MMP1, IFI16, TTC39B, PLA2G2A, HAPLN3, GAP43, SLAMF7, TET1, FFAR3, RELB, MT2A, TMEM176A, CFB, VSIG10L, ALOX5, TNFRSF18, PTGER4, CD48, SERPIND1, SELENOM, ISG20, COL4A4, HLA-G, ADM2, CLEC4G, TLDC2, C1orf198, LBH, SCD5, PDCD1, NECTIN1, IGFBP3, TCIM, CORO6, DHCR24, XAGE1B, KLF16, IFITM2, LCK, MMP7, DOK6, GSG1, IFIT2, GREB1L, SOCS1, LGALS9, AGTRAP, ADAP1, MANBA, CATSPERB, RNF213, APOLD1, DNPEP, MTHFD2, CSPG5, SUSD3, ATP1A2, TNFRSF12A, CORO2B, CEACAM1, SOCS2, LY96, LGI4, TMEM35A, HLA-E, GADD45B, CALCA, UBE2QL1, WNT6, TRIM21, DMBT1, KCNQ3, KRT18, IFIT5, TMEM266, FBXO6, ANGPTL4, RAB24, KRT8, C10orf90, FOSL1, HLA-F, IRF4, GIMAP1-GIMAP5, MYCBP2, IRF7, PARP10, PTX3, SPN, OMG, TMEM208, PTPN20, NOG, SERPING1, TRIM22, B2M, NFKBIB, CA12, ANOS1, PPIF, DSC3, ADAMDEC1, SLC8A2, TGIF2-RAB5IF, LAMA1, IRF1, COL27A1, MX2, SFTPA2, SYT2, TCIRG1, UBD, EIF5A, FFAR4, FCMR, STEAP3, KRT15, FAM107A, GLT8D2, TMEM106A, PSD2, GJA5, SLCO1A2, DUSP5, ALDH1A3, FGFR2, EHD3, RPL22L1, C8A, NT5C3A, TCF21, APOBEC3B, TMEM171, NABP1, HSH2D, IL2RB, IL1RN, SCTR, NFATC3, RRP12, LYSMD2, PIK3AP1, CYBC1, GTPBP2, AGRN, SEMA4B, FOXQ1, ASS1, KRT13, OVCH1, CHI3L2, GBP7, HSPA6, CCDC71L, NAPSA, JAML, CD38, AADAC, PIM3, EFNA4-EFNA3, RHOBTB2, PPFIA4, RANGAP1, MGAT3, ELFN2, NFKBIA, GPD1, EIF2AK2, OVOL1, PCP4, WFDC2, TRIM26, MATN3, BCL2L15, ITLN2, CASS4, KANK4, HERC5, UBALD2, TRADD, DUSP23, EDN3, CHRDL2, EGR4, STAT2, PCDH17, SPACA4, ANKRD18B, PIGR, APOBEC3D, ERAP2, IGFBP6, FAM20A, APOC2, GZMA, COLEC10, RPS26, ORM2, MAP3K6, PRSS2, SERPINB13, TRAF2, KRT75, PDE1B, UGT3A2, ENTREP1, STAP2, MT1M, TDRD7, TRIM14, PCDHGB3, AWAT2, CLEC2B, BCHE, PHF11, ZBP1, SERTM1, LOC124900467, EMB, EPSTI1, COL4A6, ACHE, SPINK5, CIMAP1B, SMIM43, SELE, GMPR, S100P, CD69, SOCS3, CTNND2, GPC2, ILDR2, MYH10, HBD, ADGRF1, MT1G, VEGFD, SDF2L1, PLEK2, SP140L, SERPINF2, VCAM1, MSMB, CSRNP1, IL22RA1, CCL8, ARHGAP26, ZCCHC2, IL1R2, HMOX1, GFPT2, KCNE4, GNA15, CR1L, ACSL1, REEP1, DTX3L, ECEL1, FRMPD4, PCDHAC1, PLEKHG7, OAS2, MFSD12, USP18, LRRN4, KCNA1, PSMB9, CLDN22, TAPBPL, TUBA1C, CCR9, TNFSF13B, CCL3, NR4A1, TCN2, ZNF593OS, RBCK1, HERC6, PI16, DDX60L, OPTN, SLC5A5, APLNR, CXCL3, SHISA3, TNR, IFNE, TMEM62, ADAMTS4, APOBEC3F, GPM6A, GABRB2, RGS16, ACKR1, LYPD1, TRIM38, PRG4, NFKBIE, PRELID1, ITPKC, DLX3, CIITA, TMEM140, SLC24A4, SLCO4A1, SACK1A, KRTAP5-1, PAOX, PSMB3, C2CD4A, DPP3, WNT7A, LSR, SPTBN5, IFIT3, HP, UMODL1, CASP1, FFAR2, LHFPL3, LRRC36, UCP1, SCN2B, C4A, RHOH, VMO1, NDUFA9, NEURL3, JAK3, C11orf96, RSPO4, TRAPPC3L, CCDC200, KLHDC7B, STAT1, LIF, ARHGEF38, HES4, STAT5A, PPM1K, FKBP11, KIRREL3, ECE2, TRAM1L1, TNF, MAFF, PTPRCAP, SNX11, ALOX5AP, FLVCR2, KCND3, CTSE, PMAIP1, SLITRK5, RAMP1, HM13, DEFB4A, ARL14, APOBEC3G, OAS1, SLC6A20, FRMD1, ZNF541, CTNNA3, GIMAP5, BOLL, THBS1, SPOCK2, SPHKAP, LILRB4, MAPK4, TRIM31, BRCA2, SQOR, CXCR3, PARP9, SELPLG, PDGFRL, IL23A, TNFAIP2, TNFRSF6B, VWC2, MAF, PARP14, TMEM191B, POGLUT2, ETV7, PUS1, NRXN3, EVA1C, XBP1, ZNF185, CDK18, TNFAIP3, SAA2, NLRC5, MYRF, TAP1, VSNL1, SLC27A6, ST14, CLDN10, SDSL, IPO4, BTN3A2, RABAC1, GDPD5, CNDP2, FXYD3, SRM, PLD4, CACNA1D, CHI3L1, CDH16, ELOVL3, TMEM229B, NAMPT, MLKL, ALDH1A2, HLA-C, IFI35, GADD45G, APOL4, FLOT1, OPN3, RAMACL, NUPR1, C1S, FAM167B, SH3BP1, SLC25A28, MOV10, ARID5A, OGFR, POPDC2, LTF, FABP4, MSC, NNMT, SP100, CACNA1A, INSL3, GBP3, VSIG4, SSTR2, F3, IFITM1, PTGS2, NALCN, PI3, CSF1R, CMTR1, CCL11, TAPBP, SP110, PRMT2IP, CP, P2RY13, STOML1, MTURN, ACOT7, BCL2L14, CILP, CYP1A2, UGT2B4, APOL3, MRPL12, LRP2, NKX3-1, MCEMP1, TYMP, FYB1, OASL, NTNG2, COL1A1, AIFM2, ADAMTS5, DIO3, BAZ1A, VGLL3, RND1, NGFR, DUSP2, CSF3R, CXCL9, ABAT, MUC3A, CYP1B1, EGR1, TMC5, CLDN19, LGALS3BP, CBR3, BCAT1, CFH, IL33R, PLA2G4F, UBA7, CACNA1S, ADHFE1, KRT40, P2RX2, NOCT, TBX1, CLDN1, MX1, CDC42EP2, TRIM45, UBE2L6, RGS1, CD274, ACTC1, PTK2B, SAMD9L, SDC2, HOXA5, HLA-DOB, TREX1, FADS2, PSME2, UNC93B1, TBC1D3H, IL17C, C1R, SERPINE1, TNNI1, IL15, SECTM1, OSGIN1, CSAG3, CSF1, A4GALT, CCL21, CHAC1, OR2I1, RRP9, NREP, ICOSLG, BMAL2, WDR4, RTKN2, BPIFA1, TMSB15B, CEACAM6, ANKRD12, TMPRSS4, RAET1L, CD40, CX3CL1, BCL3, PPP1R3C, MT1X, SERTM2, FUT6, FLT3LG, ALPL, TRANK1, HOXA3, NOD2, GPR34, CST7, SAA1, GSDMC, RASAL1, TMEM268, CCL19, MYC, IER2, OAS3, GPRIN1, PDZK1IP1, MTSS1, LRRC17, MPEG1, NAPA, MUC13, EGF, MUC4, CYSLTR1, GBP4, MAST4, ST6GALNAC5, SLC1A1, IFIT1, ZFP36, RBP7, TNIP3, R3HDM4, FOSL2, IGFLR1, IL4I1, ANGPT4, AIM2, NAP1L3, GEM, STARD5, C4B, NME2, RUFY4, RHBDL2, AGTR2, ODAM, SLCO2B1, ANXA2R, BMP3, IFNL1, NAT8, SERPINA1, TNIP1, MXRA5, FERMT1, NFKB2, SHH, ACSL4, BBC3, KIF12, TNFRSF10A, CLUL1, ACKR4, IDO1, SLCO5A1, PCOLCE2, TRAFD1, CSAG1, GBP1, CNTN6, RSAD2, SLC7A5, PSMB10, STAP1, COL17A1, PTP4A3, IFI27, CADM3, SULT1E1, DEPP1, PERM1, DYNLT1, IL32, ANXA3, MAB21L2, SACK1G, MSX1, TUBB8B, EMP3, HPSE, WT1, RAB27B, BAG1, SLC1A4, FRMD5, RNF19B, TBC1D3G, MTHFS, RIPK2, ACOD1, SLC26A9, PRKD2, CCL2, PTGES, SLC41A2, APOL2, PLAAT4, SHISA2, C1QTNF1, IER3, SIDT1, MUC1, SAMHD1, HOXA2, FOSB, ATF3, CAV3, CXCL2, GGT5, ZNFX1, CD7, ADAR, ZMYND15, C1orf53, OSMR, PAPPA, DUOXA1, SERPINA3, CREB3L1, IRF9, IL27, ALOX15B, SQSTM1, CPVL, TIMP1, LYPD5, CALHM6, PCDHA6, LRRC52, DRAP1, RHOV, TRAPPC5, HPSE2, NFE2L3, GBP6, CXCL11, CTSG, SAMD9, TENT5A, CYP24A1, PRKG2, TSPAN33, MSRB1, SBK1, PRRG3, MUC5AC, TNFSF10, GPX2, ZNF770, SPRED3, CTAG2, MT1E, GLRX, IRAK2, TRIM69, DGLUCY, PLAC8, ACE2, TAF4B, BDKRB1, COXFA4L3, SPSB1, HLA-A, PCDHB6, TGM1, CMPK2, CKMT1B, HESX1, CHRNA2, PLA2G4C, CARNS1, CSF3, KRT81, OR52N4, KRT17, MYD88, SGPP2, XAGE1A, GJD2, OSM, NPPC, FZD2, PSORS1C1, IFNL2, GCM1, TMEFF2, ATP10B, RET, MTCL2, SH3GL3, ATP10A, MEX3B, NCOA7, STEAP2, PCDHGB5, CBLC, PCK2, ICAM4, ANXA8L1, RASD1, SIRPB1, INSM1, GABRP, CCDC194, GYPE, SFRP5, LGALS9B, KCTD15, PYCARD, NME1, ALKAL1, CEACAM8, GSDMD, IKZF3, CXCL16, CXCL1, GPA33, KIF5C, SLC6A14, ADAM8, GLP1R, IFI44, PPM1J, THOC6, HLA-B, TTC38, NTRK3, THEMIS2, CACNA1I, CH25H, FRAS1, AOX1, ANKRD1, MICB, TAP2, NSG1, MAD2L2, CCL13, RSPO2, STEAP1

Column: SupplementaryTable2FoldChangeGeneexpressionalltimepoints.xlsx-Table_S5-Unnamed_1
Caption: To determine the effect of SARS-CoV-**2**
Genes (1082): RMI2, WFDC2, TUBA1C, CTAGE8, KRT17, IGFLR1, FOXA3, DUSP5, MTHFD2, APOL3, MX1, PLPPR5, PSMB9, MAFF, PRKD2, CSPG5, CCDC71L, ALPL, IER3, GSG1, CCL21, EXOC3L4, PARP14, LRRN1, TCN2, ELOVL7, PMAIP1, SLC1A2, VSNL1, NRXN3, FOSL1, SAA2, NAT8, TRIM21, ISG15, GBP3, MTCL2, RSAD2, PTPRCAP, AOX1, SOD2, GGT5, PI3, TAP2, KCNE4, IFNL3, MYC, HAPLN3, BTN3A2, KRT75, SEMA6B, EVI2B, TYMP, GPA33, CASP1, SLITRK5, JADE2, CLDN23, SFN, SHISA3, TLDC2, FRMD1, PTGER4, TNF, ZCCHC2, ALDH1A3, PLEKHF1, KIRREL3, PLCB2, ZNFX1, IFI35, COL4A6, ASPG, PI4K2B, HK2, NTNG2, PDZK1IP1, GLP1R, PRSS2, KCTD15, TRIM56, NNMT, RGS7BP, JAK2, HOXA5, HPSE, TRAPPC3L, FRMD5, ANXA8L1, PLA2G4F, SPACA4, CREB3L1, TMPRSS3, FOSL2, IFNL1, RHOH, PRR15, C3, SLC8A2, NGFR, XAF1, CBR3, FAM20A, BTN3A3, NCOR2, CEACAM1, ATP8A2, EBI3, FAM167B, BRCA2, MCEMP1, KCND3, SECTM1, SCTR, NFKB2, RCOR2, MTERF2, PPFIA4, EMB, SLCO2B1, LIF, PDCD1, TIMP1, TRIM26, STRA6, PHLDA2, MATN3, S100P, GTPBP1, ADAR, F3, ADGRF1, LGALS9, XAGE1A, CACNA1A, CHIT1, UBE2L6, KRT81, PLAUR, BST2, ADAM8, APOL2, STING1, APOL4, GPRIN1, TMEM62, PTK2B, ADAMDEC1, NME1, PUS1, CLEC5A, DIO3, SLC46A2, ATP10B, DAB2IP, CLDN10, LYPD5, FLT3LG, SLAMF7, MTHFS, CYP2J2, NABP1, PCDHGB5, SLC27A6, CACNA1I, GPR34, STAC, CEBPB, KRT18, NFKBIA, KRT8, CAV3, SFRP5, UMODL1, ANXA2R, CXCL6, ARL14, FADS2, SUSD3, LGALS9B, NAP1L3, KIF12, NPPC, USP18, RASGRP1, TCF21, CHRDL2, SQSTM1, ST14, PARP9, SERTM2, PSME2, IL24, RNF213, TMEM208, SBNO2, RRP12, SLFN12L, GFRA2, STEAP1, MMP1, ZNF770, BCL2L14, FBXO6, NREP, TRAPPC5, HERC5, CYP24A1, CORO2B, MAF, ANKRD1, TAPBP, GJA5, SERPINF2, GMPR, MSX1, P2RY13, MFSD2A, TBC1D3G, SLC6A20, HLA-A, RIPOR3, RANGAP1, IRF9, CP, NMI, ICOSLG, HPSE2, NR4A1, GRIK4, CADM3, DTX3L, CACNA1S, RIGI, HSH2D, FRMPD4, SAA1, SOCS1, COL27A1, GBP1, TRIM38, OVCH1, POU5F1, PLA1A, TNIP3, IGFBP6, SAA2-SAA4, OSMR, ZC3HAV1, SP140L, IFIH1, BARX1, TMEM219, MT1X, PRMT2IP, THEMIS2, CCDC194, PIGR, ADAP1, RTP4, IL1R2, ALOX5, GRINA, IDO1, ODAM, TREX1, PLXDC2, MRC1, PLA2G2A, SERPINB13, MUC4, NALCN, CLDN1, GRWD1, PCDHA6, TRIM25, KLF6, OPN3, VCAM1, MYCBP2, CHI3L1, LRRC36, SHFL, UGT3A2, FERMT1, ACE2, SIDT1, CNP, SERPIND1, CSF1, VEGFD, REEP1, ANKRD18B, SERPINA3, PDGFRL, TRADD, MYBPC2, WNT6, RUNX3, SERPINE1, ARID5A, CA12, C4B, FUT6, CCL19, CDC42EP2, PCDHB7, TET1, SACK1A, DEFB4A, VSIG10L, MPEG1, SIRPB1, PIK3AP1, STC2, ATRIP, RIPK2, CHI3L2, SCD5, TNFRSF6B, MFSD12, TBX15, SERTAD1, PTPN20, TMEM191B, EIF2AK2, PLEKHG7, WARS1, KRT40, STAP2, CLEC4G, HLA-C, OVOL1, DHX58, ELF3, KLHL13, GFAP, CATSPERB, CR1L, LBH, MYH10, HESX1, TENT5A, MMP7, UBALD2, SP110, GIMAP5, CTNNA3, B2M, PTGS2, LCK, FAM107A, NFATC3, ACSL4, SLC1A4, GJD2, PSMA6, B3GALT2, TDRD7, IFIT5, CFB, PPP1R3C, ETV7, BMAL2, CYSLTR1, AWAT2, DEPP1, FYB1, OAS2, CST7, TRIM69, ACY3, COL13A1, HLA-F, MVP, HFE, NR4A3, KRT13, RABAC1, SERTM1, ECE2, TNFSF13B, SLC22A31, CCDC200, LY96, BDKRB1, PPIF, SMIM10L2A, CCL5, CLDN22, C1orf198, HSD11B1, POPDC2, CHRNA2, MTSS1, GREB1L, MMP23B, SPN, CCR9, RHBDL2, TMEM178A, GAP43, WDR4, LYSMD2, C1QTNF1, H1-4, PRRG3, UNC93B1, INSM1, NDUFA9, TUBB3, BATF, DOK6, CAPN6, MICALL2, BAG1, SAMHD1, JAK3, PLEKHA4, HLA-E, BCAT1, PCDHB6, TMC5, TLR3, CNTN6, MCUB, FFAR2, CXCL17, KRTAP5-1, KCNA1, ANGPT4, MYD88, IL23A, APOL1, C8A, PLEKHN1, SGPP2, STOML1, SHH, BCL2L15, HMOX1, SLC6A9, TGM1, MTFP1, ACSL1, KANK4, GCM1, FCMR, HMGA1, PNPT1, IL22RA1, SCN1A, GDPD5, FLVCR2, TMEM229B, CCL11, STEAP2, ST6GALNAC5, ERAP2, MICB, STARD5, RASL11B, CSF1R, CDH15, CDH16, OGFR, OMG, IFITM1, DCLRE1C, APOLD1, ALDH1A2, PLAAT2, TNFRSF18, CCL4, PIM3, TBC1D3H, SP100, PFKP, PLAC8, GLT8D2, ELFN2, LGI4, ACKR4, MRPL17, MSC, OR2I1, IL15, PSD2, UBA7, TRANK1, SMTNL1, TMPRSS4, MMP3, C1S, STAT1, MT1E, FRAS1, TNFSF14, KLK10, CCL13, PLSCR1, KLHDC7B, JUNB, CACNA1D, ANOS1, EMP3, GPC2, S100A11, NUPR1, IRAK2, PI16, IL33R, TAPBPL, ETV5, GCH1, RAET1L, CXCL8, ATP5MF-PTCD1, IRF4, IFNB1, SLC25A28, PRKG2, DUSP23, RAMACL, ASS1, GBP7, TAP1, KLK7, GNA15, CD38, SLC41A2, ACKR1, GYPE, SOCS2, SFRP1, SLC52A2, CXCL3, CBLC, CXCL16, TRAM1L1, IER2, OR52N4, VAMP5, GPRASP2, RHOV, ENTREP1, SBK1, STEAP3, SNX11, LRRN4, TNFRSF12A, CTAG2, TMEM176A, ADM2, SDC2, RAB24, SLC15A3, SLCO4A1, ACTC1, GLIPR2, BHLHE22, TCIM, MMP9, RUFY4, CYP1A2, DDX60, BOLL, DYNC1I1, IFI6, CLMP, CLEC2B, HERC3, SLC26A9, PSMB3, KCNH2, IKBKE, KRT6A, MST1R, GADD45B, GTPBP2, CMTR1, ILDR2, RBM11, SLC7A5, ZC3H12A, CD7, ZFP36, SHISA5, NFKBIE, C1R, CCL2, VSIG4, SELENOM, CXCL11, AIM2, OAS1, RBCK1, EGR1, TTC39B, RELB, SPTBN5, GABRP, IFI44, HSPA6, DUOX1, HOXA2, HMX1, ABCA3, MRPL12, CD40, FGA, CSF2RA, CX3CL1, RGS1, PDE1B, TRIL, MRPL14, CD177, IRF7, CYP39A1, COXFA4L3, TMEM106A, PTP4A3, CHODL, SULT1E1, RAB27B, APOBEC3D, PPIB, SPINK5, CXCL2, ECEL1, PLA2G4C, CNDP2, CARNS1, NFKBIB, HLA-G, GSDMD, LAG3, TNFAIP3, APOL6, ELOVL3, NOCT, PPAN, DPP3, NKAIN4, LRRC17, NECTIN2, PTX3, SLCO5A1, CORO6, HP, CEBPD, KIAA1755, OAS3, RGS16, GSTO1, FKBP11, APOBEC3G, SELE, A4GALT, PARP10, TRAF2, SH3GL3, TMEM140, ATP10A, ATF3, APOBEC3F, EDN3, SRM, APLNR, CXCL10, LAMA1, XAGE1B, PRELID1, DLX3, TMEM266, AIFM2, AADAC, MAPK4, EVA1C, GADD45G, SACK1G, IFIT2, HOXA3, C4A, TRIM22, SLC5A5, CILP, PERM1, CLDN19, UCP1, PCDHGB3, MSRB1, SELPLG, KCNQ3, KIF21B, LAP3, ADAMTS4, MRAP2, TNIP1, CCL3, DRAP1, OSM, NTRK3, PRSS35, SCN1B, TCIRG1, UGT2B4, MSMB, XBP1, APOBEC3A, GPD1, MYRF, FAM174C, MT2A, ENTPD3, TBC1D24, COLEC10, ZNF185, DYNLT1, CD274, PCP4, HBD, SAMD9L, PCOLCE2, BHLHE40, CSF3R, LAD1, GSDMC, ABAT, RHBDF2, MTURN, IFI44L, JAML, ATF5, SHISA2, MX2, KLF16, NOG, PATL2, TRIM31, IRF1, TMEM268, FOS, EPSTI1, LYPD1, CD69, MUC5AC, SAMD9, HERC6, PCDHB3, ZMYND15, LTF, MYO1G, RNF31, H2AC18, ALOX15B, ACOD1, FATE1, MT1G, IKZF3, PSORS1C1, ACOT7, KIF5C, ASPHD1, SDSL, FOXQ1, HLA-DOB, IL18BP, PLD4, ORM1, INSL3, C2CD4B, PCBP3, MT1M, MUC3A, SOCS3, IL2RB, SLC6A4, TRIM47, SERPING1, MAD2L2, R3HDM4, PCDH17, NOD2, DHX37, DHCR24, SFTPA2, MLKL, RPS26, UBE2QL1, FGFR2, SLC25A22, IPO4, BCHE, TNNI1, PCDHGA9, MEX3B, APOC2, LRRC52, KRT6B, FFAR4, TINCR, DUOXA1, C11orf96, RASD1, VWC2, SPSB1, SERPINA1, HOXA6, FXYD3, CCL20, GFPT2, IL32, RNF19B, LSR, RND1, UBD, GPX2, RAMP1, SMIM43, PLAAT4, H2AC19, IFIT3, PKP1, CEACAM8, C10orf90, ANXA3, DNPEP, SLC1A1, CSF3, MOV10, TNFRSF1A, RSPO2, LHFPL3, CIMAP1B, IL6, BATF2, NAPA, CKMT1B, CH25H, CACNG8, TMEFF2, PINX1, DDX60L, NSG1, CALHM6, ATP1A2, MUC21, ALKAL1, GRIP2, GZMA, ADHFE1, APOBEC3B, IL27, ICAM4, TSPAN33, RET, NCOA7, TMEM171, SPOCK2, GABRB2, PGCKA1, FHL3, HELZ2, GLRX, ANKRD12, PCDHGB7, PAOX, PLEK2, SYT2, CALCA, CARD16, PGF, MUC13, BATF3, CXCL1, C2CD4A, MEGF11, COL1A1, KRT15, SLC24A4, IFIT1, MANBA, ORM2, CCN4, ADAM28, TOP1, SCN2B, KCNK15, ABCD1, STAT2, CSAG3, FFAR3, CTNND2, CSRNP1, PPP1R15A, TGIF2-RAB5IF, RRP9, NAMPT, CPVL, ADAMTS5, IL4I1, HLA-B, NECTIN1, CASS4, PSME1, RBP7, CEACAM6, BPIFA1, NFE2L3, AP5B1, LBP, SLC6A14, PHF11, CCL7, RHOBTB2, MMP10, FZD2, PAPPA, GBP4, C1orf53, CERK, IL17C, WT1, TRIM45, MMP13, TMSB15B, PRG4, CSAG1, IFITM2, PPM1K, AGTR2, IL1RN, IFI16, VMO1, IGFBP3, IFNL2, ITPKC, MRI1, GEM, PCARE, TGFBI, STAP1, GDF10, CFH, PCDHAC1, IFI30, EIF5A, FOSB, ARHGEF38, CXCL9, TIMM10, PTGES, TNFAIP2, TAF4B, AGRN, OSGIN1, LILRB4, CLUL1, TRIM14, GIMAP1-GIMAP5, SLC5A2, POGLUT2, TBX1, COL4A4, COL17A1, EHD3, CYP27B1, BMP3, GPM6A, MAP3K6, NLRC5, ARHGAP26, TNFRSF10A, LRP2, ZNF593, SDF2L1, PYCARD, EGR4, CCL8, DUSP2, ZNF541, SPRED3, SH3BP1, DGLUCY, CD48, ANGPTL4, P2RX2, OASL, NXF3, GBP2, DOK7, MAST4, TTC38, PLA2G3, BIRC3, STAT5A, FLOT1, DSC3, SPHKAP, CNTN2, ACHE, SLFN5, WNT7A, BRIP1, VGLL3, ISG20, HM13, SLCO1A2, CTSG, TNFRSF9, GCNT3, NEURL3, NKX3-1, CIITA, THBS1, AGTRAP, DUSP8, CXCR3, CMPK2, IFITM3, CYBC1, CTSE, BBC3, DMBT1, CD163L1, SEMA4B, PSMB10, SQOR, MXRA5, TUBB8B, PARP12, LCN2, RASAL1, CARD11, ENTREP2, BAZ1A, RTKN2, ZBP1, NT5C3A, TRAFD1, MUC1, RSPO4, LRRN3, TICAM1, PPM1J, EGF, FABP4, PML, PSMB8, COL26A1, ITLN2, GBP6, RPL22L1, CDK18, PCK2, ALOX5AP, IFNE, IL15RA, SSTR2, TMEM35A, BCL3, CYP1B1, FGG, TNR, THOC6, LRG1, TNFSF10, OPTN, HTATIP2, FHDC1, LY6E, CHAC1, HES4, IFI27, MGAT3, LGALS3BP, MAB21L2, NME2, NAPSA, P2RY6
